Source: Rummagene, which extracts columns of genes from supplementary tables. Genes are given as human symbols even where the study used another organism, and not in the table's order.

Genes (22): ABCA7, ADAM10, APOE, BIN1, CASS4, CD33, CLU, CR1, EPHA1, FUS, GRN, LRRK2, PICALM, PLD3, PLXNA4, PSEN1, PSEN2, SNCA, SORL1, TARDBP, TREM2, VSNL1
Column: 10571_2025_Article_1613.nxml-Table_1-Gene_Name

Paper: PMC12595167
